Paper: PMC10960156
Gene lists read by software from the paper's tables and supplementary files (Rummagene). Names were converted to human gene symbols, whatever the organism studied; row order is not kept.

Column: NOP2-11-e2143.nxml-TABLE_2-Knowledge
Genes (10): KRT1, KRT10, KRT14, KRT15, KRT16, KRT3, KRT4, KRT5, KRT7, KRT9
